Paper: PMC10831449
Source: Rummagene, which extracts columns of genes from supplementary tables. Genes are given as human symbols even where the study used another organism, and not in the table's order.

Column: mct-23-0138_supplementary_table1_suppst1.xlsx-Sheet1-Supplementary_Table_1; mct-23-0138_supplementary_table1_suppst1.xlsx-Sheet1-Unnamed_3
Genes (56): ALK, AXL, CSF1R, DDR1, DDR2, DSTYK, EGFR, EPHA1, EPHA10, EPHA2, EPHA3, EPHA4, EPHA5, EPHA6, EPHA7, EPHA8, EPHB1, EPHB2, EPHB3, EPHB6, ERBB2, ERBB3, ERBB4, FGFR1, FGFR2, FGFR3, FGFR4, FLT1, FLT3, FLT4, IGF1R, INSR, INSRR, KDR, KIT, LMTK2, LMTK3, LTK, MERTK, MET, MST1R, MUSK, NTRK1, NTRK2, NTRK3, PDGFRA, PDGFRB, PTK7, RET, ROR1, ROR2, ROS1, RYK, TEK, TIE1, TYRO3
